Paper: PMC10527260
Source: Rummagene, which extracts columns of genes from supplementary tables. Genes are given as human symbols even where the study used another organism, and not in the table's order.

Column: biomolecules-13-01392.nxml--FC
Caption: reactive in active SJIA and 549 less reactive in active disease (see c in **Table 2**)  Top 10 most and least reactive antigens resulting from group comparisons between (a) active SJIA vs. control, (b) inactive SJIA vs. control, (c) active SJIA vs. inactive SJIA—paired, and (d) active SJIA vs. inactive SJIA—unpairedinactiveLMF2CTSCRPS11FBXW5EMC10RPS27ATFAP4BAG5AXIN20.370PSMD4SNX1GAREM1OTUB1ASCC2MZF1ERCC5activeARFIP2MAFFCALM3TMEM183ARTN4APBA2PPP1CASAP30BPACLY0.672AGAP2PLCG1CLDN3LMNABUB1BACAD10RPL36ASMARCB1
Genes (33): FLAD1 EFCC1 MEIS3 APBA2 HDAC2 FMNL1 PCMT1 CALM3 PSMC4 KIF2C MZF1 EFTUD2 TPM4 GAREM1 ARID1A RPL10A MLLT6 ADK CALB2 ZNF232 MAFF PLCG1 SDHA ERCC5 BYSL ISYNA1 HPRT1 RSL1D1 AGAP2 SPTBN1 SNX1 DOCK2 ASCC2

Column: biomolecules-13-01392.nxml--Higher_in_1
Genes (33): FBXW5 LMF2 MAFF EMC10 ERCC5 PSMD4 CTSC RPS27A SNX1 MZF1 PLCG1 RTN4 PPP1CA BUB1B LMNA ACLY RPS11 OTUB1 TMEM183A TFAP4 AGAP2 SAP30BP CLDN3 CALM3 ARFIP2 GAREM1 RPL36A BAG5 AXIN2 SMARCB1 ACAD10 ASCC2 APBA2
